Paper: PMC12566676
Source: Rummagene, which extracts columns of genes from supplementary tables. Genes are given as human symbols even where the study used another organism, and not in the table's order.

Column: pharmaceuticals-18-01553.nxml-Table_4-Gene_miRNA
Genes (5): BCL2, BCL2L11, E2F1, GAPDH, SREBF1
